Source: Rummagene, which extracts columns of genes from supplementary tables. Genes are given as human symbols even where the study used another organism, and not in the table's order.

Genes (5): ACE CDK6 FAH HEPACAM2 SLC6A4
Column: vetsci-12-01144.nxml-Table_2-Locus_Gene

Paper: PMC12737390
